Paper: PMC5465771
Source: Rummagene, which extracts columns of genes from supplementary tables. Genes are given as human symbols even where the study used another organism, and not in the table's order.

Column: VetWorld-10-549.nxml--Gene_name
Caption: at each locus, genic region, synonyms/non-D synonyms, and amino acid change are presented in **Table-1**  Detail of different TLR gene SNP loci examined in this studyTLR3TLR5TLR6TLR9TLR10
Genes (5): TLR6, TLR3, TLR5, TLR10, TLR9
